Gene lists read by software from the paper's tables and supplementary files (Rummagene). Names were converted to human gene symbols, whatever the organism studied; row order is not kept.

Genes (7): TEAD1 TG FZD6 FZD3 GC VANGL2 VANGL1
Column: MGG3-11-e2094.nxml--Gene
Caption: A total of 8 SNPs of four genes (VANGL1, VANGL2, FZD**3**)  Hardy–Weinberg equilibrium test of SNPs in case and control groupsVANGL1GAGCAApVANGL2FZD3AGGGFZD6TGCA

Paper: PMC9834144
